Source: Rummagene, which extracts columns of genes from supplementary tables. Genes are given as human symbols even where the study used another organism, and not in the table's order.

Genes (14): CD27, CD274, CD40, CD40LG, CTLA4, HAVCR2, ICOS, IDO1, LAG3, PDCD1LG2, TIGIT, TNFRSF18, TNFRSF4, VSIR
Column: main.nxml-Table_2-Gene; main.nxml-Table_3-Gene; mmc1.docx-1-Gene

Paper: PMC12836530
